Paper: PMC12263766
Gene lists read by software from the paper's tables and supplementary files (Rummagene). Names were converted to human gene symbols, whatever the organism studied; row order is not kept.

Column: 10654_2025_1246_MOESM2_ESM.xls-Sheet1-Unnamed_7
Genes (8): FBXO4, GALNT2, LPL, REG4, SCART1, SLC2A4, TRIB1, ZPR1

Column: 10654_2025_1246_MOESM2_ESM.xls-Sheet1-Unnamed_8
Genes (10): APOA5, APOC1, CYP2E1, GALNT2, HMGCS2, LPL, OXCT1, PPP1R3B, SLC2A4, TRIB1

Column: 10654_2025_1246_MOESM2_ESM.xls-Sheet_2-Unnamed_8
Genes (25): ARHGEF28, CACNA2D4, CNTN5, DCLK1, EIF3CL, EPHA6, FCGR2B, GAS7, GIPR, GPAM, LARP1B, MLX, MLXIP, NRIP1, OXCT1, PPP3CA, PTPRN2, QSER1, SLC2A4, SLC35G2, SNX17, TOP1MT, VPS13A, VWA8, XKR8

Column: 10654_2025_1246_MOESM2_ESM.xls-Sheet_4-Unnamed_8
Genes (6): FCGR2B, GIPR, MLXIP, OXCT1, SLC2A4, VWA8

Column: 10654_2025_1246_MOESM2_ESM.xls-Sheet_5-Unnamed_8
Genes (5): GALNT2, GPAM, MLXIP, OXCT1, ZPR1

Column: 10654_2025_1246_MOESM2_ESM.xls-Sheet_6-Unnamed_9
Genes (11): ABCA1, APOE, BCL7A, FDFT1, GPAM, HNF1A, LIPC, PPP4R4, SERPINA1, SLC2A4, ZPR1
